Gene lists read by software from the paper's tables and supplementary files (Rummagene). Names were converted to human gene symbols, whatever the organism studied; row order is not kept.

Genes (2063): PDE10A, TCF19, SACK1D, ZHX2, SMPDL3B, ADCY7, SMIM30, SNRPD1, PLA2G7, INHBA, PSMB8, PDZD2, TAB3, MMS22L, GTSF1, FSCN1, HMGA1, SH2D4A, RNF130, OAS2, LAMC2, FCGRT, CERK, C1orf162, TIMM17A, LST1, CDCA3, SAPCD2, ZNF577, NKG7, CCL18, IRX3, ERVMER34-1, CYTH4, CTSB, SERPING1, PCLAF, DCTPP1, B3GALT4, PCDH17, CASZ1, GPR149, LY86, GSTO1, GAS6, RNF5, CBX2, XRCC2, PHLDB1, HYAL4, OTX1, SGMS2, GCHFR, TERT, TRIM29, GRM4, SMOX, MYL6B, OTX2, TAGAP, COPZ2, SMC2, MCM6, AGRN, SLC49A3, AIF1L, SERPINB8, KLHDC7A, FAM114A1, ZNF827, CD200, TMBIM1, PSG5, KDELR3, CD4, SIGLEC6, ZNF549, TRANK1, ZNF695, DOCK10, POLR1B, PUS7, CSMD1, PSG1, RPL35, GDPD5, FOXF2, RNFT2, QPCT, GLO1, RPL7A, ABI3, MCM10, RASGRF1, TRIB2, POLE2, HAUS4, ADRB2, GUCY1A2, NUP62CL, MS4A7, ALKBH3, BMP1, SLC17A5, TRAF5, MDFI, CHRM3, MZT2B, TCHH, MTSS1, RECQL4, AMER1, CACNA1I, DPF3, CD46, AZIN1, JADE1, UNC5CL, ATXN1, IL1RAP, CCNF, HGSNAT, PSTPIP1, TUBA4A, DHX58, FAM20A, ZNF841, HAND1, TUBA1A, SERPINE2, INSR, RPS24, ISOC2, NBPF14, CDT1, PRAM1, CSH2, ORC6, DACT2, MYBL2, PAMR1, ACTRT3, TLR4, PLK4, SLC43A2, SIRPB2, MR1, MAGEH1, CENPW, MFAP3L, LRRC37A3, TRIM25, EPB41L2, CTSV, ID4, TCEAL7, HERC6, KLHL23, NXN, INPP1, TNFSF13B, OBSCN, CTSS, PTGS1, MYCT1, TMEM37, PCDHB16, FUCA1, FANCI, TCF4, PCDHB12, LYL1, ID3, GTSE1, SH2D3C, SLFN11, RHOQ, CES4A, CACNG4, MZT2A, PAPSS2, RRM2, RAD54B, GPNMB, MAF, TNS4, CCDC68, MYOM1, MVB12B, ITGB2, FBXO5, KCP, PARP12, ELAPOR2, TSPAN6, SRGAP3, HAMP, ATCAY, GBP1, ZIC5, HCST, HLA-F, CCL3, NCKAP1L, GPRC5A, GOLIM4, HBB, SAT1, RILP, FAM111A, KIF4A, PLEK, SLC41A2, LILRB5, GPX3, AIF1, CLMP, PCSK1N, CD83, APOBEC3A, PSCA, PLAT, RASGEF1B, NIBAN1, PSG9, YWHAH, STAB1, TRAIP, ITGB8, HLA-DRB5, ITGBL1, NAA11, LILRB1, GABARAPL1, MYOD1, CCNB1, ANLN, PTGER2, EFNB2, ZEB2, RPS6, BEST1, WDR72, KCNJ16, F5, IKZF1, SIDT2, CSH1, VASH1, TMEM106A, ST3GAL1, NRIP3, MX2, ZNF594, ENTPD2, DNMT3L, FRMPD2, TTF2, TCN2, SPHK1, UCHL1, TET3, TNNC1, PARP15, CTSD, HLA-DPB1, HAVCR2, E2F5, SIGLEC9, ZFP42, IGF2BP1, ANGPTL4, MCCC2, KIF24, ZNF844, ZBTB47, CAPS, HPS5, P2RX7, RPL39, ALCAM, ACSL6, NSG1, ENPP4, INPPL1, HDAC9, PTPRO, ZNF280B, KRT17, TLR1, SLC6A16, WT1, ANPEP, CSF1R, SLC5A12, SLC25A4, STAT5A, NIPAL2, LONRF3, C1RL, MYO1G, CENPI, PHLDB2, CMBL, SLC38A4, DNAAF1, LAMB1, CBX6, TMC4, CYCS, PLOD2, KIF11, GABRE, EFEMP1, SLC2A6, CLIC5, C5AR1, PMEL, BUB1, MFSD12, DGKA, VWA5A, PCDHB8, KHDC1, ZIC2, KDM5D, AIFM2, FOXC1, TPP1, GCNT2, ASB2, NIFK, DTNB, ISG15, CMTM3, TGM2, ODC1, ACP2, FPR1, SEMA3B, ETS1, AK7, SLC44A5, GPR68, GKN1, CYFIP2, NUPR1, SP110, SEMA5A, TSPAN33, WDHD1, YBX2, FBLN1, HMGB2, EVPL, LRP11, PAQR9, SLC17A9, SLC29A4, PSG3, CCNG1, LAMP3, SLC11A1, PARPBP, C1R, DSCC1, TEX19, NPM1, EFHD1, BNIP3, ABCA1, POLQ, OSCAR, FLI1, RACGAP1, RNASE1, KLRD1, DNAH1, LGI2, PHETA2, CDC25A, IFI16, KLF7, CDCA2, GH2, ARHGAP31, ODAPH, COL9A3, WDR62, ABHD3, CPXM2, ZNF462, BOC, TYROBP, RAC3, HLA-DRB1, ATAD5, CLDN16, CSGALNACT1, GPX7, CLCA2, IGSF5, CTSZ, LGMN, MAGEA3, RPL31, TLL1, TH, FCN1, PARVG, TAC3, SASH3, FPR3, CDKN1C, ITGAX, LIFR, OBSL1, CGAS, TMEM176A, RAC2, JAM3, RAD54L, PDCD1LG2, GBP4, OAS1, ITIH5, CA2, HHEX, PIF1, TMEM92, MAP1LC3A, RPS7, HFE, CLSPN, C1QBP, TNFRSF14, PCLO, ACSS1, PHPT1, MEFV, MSX1, CAPG, PTAFR, NOG, GDF6, PLCG2, AGPAT5, PRELID2, KISS1, CEP70, KCNK6, CENPH, RPL39L, GGTLC2, USP43, METAP1, LRR1, RFLNB, CBLC, TMEM216, KIF12, TMEM106C, NLRX1, CXCL3, LRRK2, LAP3, SNX7, CTDSPL, HK3, ETV5, BUB1B, KLRG2, CDH24, CCND1, KIF26A, TP53I11, LTB, CD36, ARAP2, SALL2, PLAAT4, FMNL3, SLC2A12, PTPRCAP, CSF2RB, TNXB, POLE, ACVRL1, GPRIN1, ADAMTS7, SASS6, GADD45B, TCIM, KIF15, ASAH1, FARSB, SLC2A9, AMFR, EDA2R, TCOF1, GMPS, VIT, AASS, TLCD3A, NME1, ABHD6, LBR, ROBO3, PPFIA4, SNRPE, CCNB2, EXO1, TAGLN, RBM24, CHEK2, HLA-DMB, TRPM2, NCMAP, PAPPA, CR1, FLT1, UBE2C, ACAP1, OGDHL, MX1, SLN, SLAMF8, ITGAM, FSTL1, SPIRE2, PRIM1, ARSD, SMPD1, C4orf46, TLE2, TSC22D3, NRXN2, PRKX, KIF18B, MAP7D2, CDC20, C1S, FRY, MAP2, CCND3, PHKA1, COL27A1, SLC16A5, NRP1, ARHGAP28, ENO1, KIAA1958, SHF, S100A7, HIPK2, TRIM71, OLA1, CCL4, MYO1F, TBL1Y, NLGN4X, SH3GL3, BAMBI, ELOVL7, H1-2, USP9Y, ASF1B, SPI1, MDC1, DUSP23, S100A9, MYO16, FGD2, C1QTNF6, SLC25A45, FBN1, TLE6, MYO18A, HMOX1, CKS2, IRF5, LAMA1, RCOR2, ATP10D, SLC39A13, DPP4, PSG4, NAP1L1, CDKN3, FLRT2, OLFML1, ZSCAN4, HLA-B, GABRQ, KMO, RASSF6, TMEM26, CDH8, DOC2A, CD55, EBP, FAM117B, NCAPH, FOXP2, CLGN, RCCD1, TBC1D16, FANCD2, MSN, CCDC150, IL10, FADS2, PSG6, IFIH1, PSRC1, STC2, TMEM268, ALOXE3, DUSP10, ZNF469, DIAPH3, EGFL7, FGF18, SLC2A3, PXDC1, RPS14, LAMA3, BAZ2B, PIK3R5, GNG11, PIK3IP1, ZNF730, MCIDAS, HPSE, KIAA0319, CHAF1B, LIG1, PTPRC, CHST11, ZBP1, NAAA, LAIR1, ALPP, ZNF619, CCDC88C, DYRK3, BARD1, MICAL1, DSC3, MMP8, E2F1, TFAP2A, CD247, MAP2K6, TBXAS1, SOD3, BIRC5, LMNB2, TMEM40, PAXX, CD40, SMTNL1, ALDH1L2, BTN3A2, PTGR1, ADHFE1, FLVCR1, RPS5, ASIC1, MCOLN1, IL4R, ZNF90, SLFN5, CD109, LILRB4, GNPTG, ST14, CTH, HEPH, ELOVL2, DENND2D, TMEM150B, CCNA2, S1PR4, KNTC1, ZNF621, E2F8, CENPU, ME1, ALS2CL, AOC1, NR6A1, RAD51, RASA1, IL6R, PDLIM2, CD163, FAM110C, CYP3A7, NCF2, RPS4Y1, IFI27L1, CD3E, MAGEB2, ENTPD1, TP73, SAMD1, POLD2, SLC6A4, CD74, CMPK2, STX11, LVRN, MYL11, GALC, NRK, TICRR, G2E3, EML6, SH2D5, CTSO, GALNT18, TMTC4, TAPBPL, APLP1, TRIM47, LBH, DLC1, OLR1, IRF1, GBX2, PCDHB2, THSD4, CCNE2, PRKCB, PTGFRN, SAMD9L, GPR65, FABP7, PDK4, YJEFN3, CARD14, CPPED1, PRLR, IVD, MET, ISX, POC1A, GSPT2, HLA-DRA, STAT5B, GSTA3, MSH6, NTPCR, ZNF773, TIMCC, ALAD, WAS, OASL, MT1G, ARHGEF10, EGLN3, TBX18, USHBP1, SLC52A1, SPOCK2, PRR7, VIM, CDYL2, IFIT5, CHP2, TRIM22, ANKRD36B, NANOS1, PLAAT1, CD44, ATG9B, GYG2, ACP5, PSG11, KCNH7, MFNG, HOMER3, EVA1A, CALCOCO1, SPATA22, HEXB, SLC15A3, SLC29A1, NUP210, NT5E, XPNPEP2, SLC6A19, DCN, CENPN, GAB3, LYNX1, SLC66A2, MDK, SALL4, MXRA8, PRPSAP2, HAPLN1, PLAGL1, RGS16, PARP10, RNASE6, TBC1D4, TOP2A, CDH23, CLEC10A, FAS, MTMR11, NCAPD2, MTFP1, ZWINT, ACOT4, LRP2, DHODH, CDO1, RASA3, PGLYRP4, TMEM106B, RBPMS2, SPATA33, LILRA2, TYMS, DSC2, CHAC1, DNAH11, MS4A4A, GNAI2, TNFSF14, VAV3, DPF1, KIF23, CLDN6, SERPINE1, NKD2, RGS1, ZIC4, ZNF471, H2AX, RELL2, MND1, HLA-DQB1, DNMT3B, PKMYT1, MSR1, GPR35, PKHD1, TMPRSS2, IAH1, GMPR, FN1, MLLT6, CNTNAP2, ESAM, NLRC5, FMN1, NFKBIZ, FKRP, MCC, HLF, RPS6KA2, C16orf54, NUDT19, FBL, IGFBP6, PRF1, IFFO1, IFNGR1, GEM, MAFF, MEX3A, CMYA5, SLC5A5, LIMCH1, SLC16A12, STIL, PTPRR, LGALS14, HS3ST1, TRIM9, ARHGAP11A, USP54, STARD13, COL12A1, CSF3R, PILRA, WASHC5, ZNF705G, CCNB1IP1, CD14, FERMT3, PIWIL2, FANCG, BST2, MBD2, IGSF6, TRIM58, MAGEE1, PARVB, AURKA, JAML, GBP5, SERPINF1, MAD2L1, ABLIM1, GIMAP4, FOXM1, CD2, PSG8, CD68, CYTIP, ZNF175, DUSP6, TRAF1, NRCAM, ZNF91, PDGFA, RPL13, TLR2, PAFAH1B3, TRPS1, LDOC1, NTN4, RIPOR2, MXD4, LHFPL6, SGO1, EHF, IL1RN, IGSF10, NFAM1, TFPI2, COL8A2, RASGRP2, PCDHB11, C1QC, PRDM5, LRGUK, NCF4, GRIN1, DTL, TONSL, CELSR1, ACE2, SKA3, FAM20C, CIP2A, COL4A5, HLA-DQA1, MAFA, ERCC2, BCL7A, C4BPB, MAOA, BTK, CASP4, PDE3B, COL6A2, SYK, CASP14, RBMX, UBE2T, MGAT5B, PCDHGA1, FHOD1, CKAP2L, CD180, DTX3L, SVEP1, HSPA2, SERPINB2, MMAA, CACNA2D3, RTL8B, FBN3, ATP6V1E2, PHF11, POSTN, ZNF862, NLE1, MNX1, MYO1B, RGCC, IRF7, GDF11, TMEM119, CALB2, INCENP, TTPA, POLE4, ARHGAP9, TSPYL5, CORO1A, GPR137C, CHIT1, ACTN2, IL15RA, HCLS1, FSD1, LSM11, TUBB, EML1, STUM, SEMA4A, APOL3, CUL9, PTPN3, UQCRH, SLC52A3, B3GALNT1, APOBEC3D, ABHD4, LPL, CARD16, GCSH, RTP4, LGALS3, ARHGEF6, JHY, SCLT1, LYRM7, PDK2, PFAS, MAPK13, PAX9, EGFR, ADA2, TTC9, TGFB2, ARHGEF28, RFC5, SRGN, SPDL1, PRADC1, BMP7, ITPRIP, CXCL2, MYO15B, DOCK5, CD86, CDCA7, SEZ6L2, TIMP3, AHCY, DYNC2I2, CCHCR1, SCAI, ALDH1A2, UBA7, ETV7, IPO9, TP53INP2, DAPP1, TK1, FBLIM1, OSBPL6, BLM, NDRG2, MAB21L3, KPNA2, PLA2R1, LDHB, LGR6, SKA1, HOXA1, TSPAN5, RIC3, ORC1, GINS2, DUSP1, SEMA3D, ALDH1A1, CEP250, SLC46A3, GAL3ST4, PCDHB13, CLCN4, ENAH, ADRB1, CCR3, LAPTM4B, EME1, FOXP1, CASP1, MAFK, HCK, PTMA, RPS19, GLRX, SPINT1, SMIM43, RRAGD, TMSB4Y, UPK1B, TMEM247, A2M, RPS10, ADCY5, HBG2, HLA-DOA, CREG1, MCM8, KIAA0513, PTPN7, WRAP53, TMEM97, SLC16A4, TMEM184A, CDCA8, WNT11, CAMK2D, SNTB1, NOD2, DIO2, CBR1, RASEF, ITM2B, CCKBR, L2HGDH, C1orf115, TNNT1, HTRA1, HELLS, ATP8B3, ZNF215, GPR27, CCL5, XKRX, C3AR1, ADORA3, LARGE2, HS3ST2, TREM2, TMEM52, ZMYND15, KIF2C, CPA4, DDX60L, SPTLC3, DNAJC22, TSHZ1, KIFC1, ZP4, EBPL, DNA2, RACK1, DUSP16, AXL, KRT6A, ITM2A, SRGAP2, SIGIRR, CKAP2, IRS2, CORO6, NEDD4L, TREX1, GSTA4, HEYL, ZNF532, BOLA3, DEGS1, TPCN2, PLPP2, FGF1, ACCS, TIPIN, PLS3, PLK1, THOC3, PIK3AP1, OLFML2B, GBA1, HRCT1, PKN3, TMEM52B, TMEM256, RPS15A, TYRO3, NAV3, RCAN1, TTC32, NSD2, BCL3, RASGRP3, GIMAP8, STING1, RARRES1, RAD51C, FCRL6, AURKB, ZBED3, ATL3, SIRPA, IL10RA, SECTM1, ASPNAT, ZNF703, CDC45, PPARGC1B, GSDMD, RASAL3, NPHP4, ADRA2C, IL7R, FAM169A, IRS1, ABCB1, ZNF714, HENMT1, CSF1, ACSL5, SNX20, FANCL, HPRT1, TRIM69, NLN, FCER1G, ONECUT2, TMEM273, ZNF83, ZNF618, EREG, S100A16, HUNK, CLDN19, HES4, KIF14, LAPTM5, ZNF711, SPC24, RELB, KYNU, IDUA, DDX60, RPS21, SAAL1, SNX30, MUC16, MISP, SAMD9, POF1B, ERP27, CYP27A1, ALPK1, RPH3AL, CHI3L2, CPQ, CHEK1, ASPM, FGFR3, ARHGDIB, SYT12, MPEG1, IFI35, IL10RB, LTBP2, CXADR, S100A14, CYP2J2, DPYSL3, RETREG1, PARP14, CLDN1, ESPL1, RTKN2, TRIM56, FGFR4, SULF1, APEX1, HAVCR1, LGALS3BP, SAE1, NCAPG, CD8A, IRF8, RPSA, CDC6, MNDA, RCBTB2, RIPK3, SPAG5, STRA8, OAS3, UBE2J1, TMEM9, TMEM176B, ANTXR1, CD52, TROAP, SPP1, CCL2, MAPK12, NEK2, PAGE4, CUL7, MTFR2, FASN, MARCKSL1, TMED8, ICAM5, IFT172, PFKP, SLC25A34, PAIP2B, KREMEN2, ITGB3BP, TRPV6, CYP26A1, SLC39A8, KIAA0040, GINS4, LIMD2, GCNT4, GAMT, FIGNL1, S100A8, MLXIP, RPL5, XAF1, TINAGL1, ARL8A, CCNE1, CGREF1, PORCN, FKBP10, TESPA1, KDM1A, HES2, PRG2, PHLDA2, UCP2, AHNAK2, PROM2, MAGEA12, CCRL2, TRIM14, CBS, GOT2, BTN3A1, HID1, ZCCHC2, DPEP2, HAPLN3, SNPH, GLIPR2, GNA15, ERAP2, THBS1, MYH14, RPS23, SLC6A2, ALAS1, THSD7A, SLC37A2, KIF20B, MELK, ARMCX6, SDSL, ITGAL, CHI3L1, POLR3G, UTY, CCDC167, MAMDC4, SYT11, ZNF280A, HPGD, FANCM, EMX1, IFI44, KNL1, TSTD1, PTTG1, ARAP3, MAFB, CYP4V2, SLCO2B1, FSTL3, ZFP37, KIF20A, RND2, PLP2, ABCA5, OSM, SP100, HSD17B6, INHA, APCDD1, GULP1, ROR2, EIF1AY, FBXO38, PSMB9, VAV2, CXCL5, SCRN1, BRCA1, CCDC80, XCR1, CAV1, AGPAT3, FAM110B, CD59, CCL8, TNNT3, LGALS13, SPINK1, PSG2, PIMREG, LMNB1, PPP1R26, GNLY, CD300E, GYPC, TCF7L2, RALBP1, IL12RB1, TNFRSF12A, GLTP, ULK2, CCL7, ZNF331, LIPG, ANO2, TRERF1, POMC, SEMA6B, MAGED1, KCNJ5, APOL1, CLTB, HPDL, PPP1R14C, RPS2, ZIC1, CDCA5, NDC80, IL32, PTGER4, GLCCI1, VAX2, SLC16A13, RAB9A, TEDC2, ADAMDEC1, GPC3, ARHGAP25, KCNJ2, BACE2, CRYBA2, LRIG3, MTHFD1, S100P, GDF15, HBA2, SLC22A31, STAT1, TGIF2, NEIL3, NUDT12, KLF15, ADISSP, TM6SF1, PXK, DUSP9, SPMIP9, KCNAB2, NPL, ITPKA, CKLF, IFITM3, EHD3, ANXA4, KCNV1, NDC1, CLMN, ITGA2, GABRG2, HTR1D, DIPK2A, GIMAP7, GBP3, SCIN, RPA3, AHDC1, B3GNT7, ALOX5AP, S1PR3, ZC3H12D, RNF6, DOCK2, DHFR, PKIG, SDS, LAMA4, TMEM140, PSTPIP2, IFIT3, DOK4, EDN1, COL3A1, IFITM2, SQOR, BTN3A3, TFRC, NCR3LG1, LYZ, GMNN, RHOBTB1, PAG1, ZMYM3, ARL4A, RPS6KA6, MIS18A, ZNF329, PLAAT3, HSH2D, PODXL2, AQP9, DLGAP5, CARD6, LMO2, GDPD2, LRRC3, IGFBP3, GIMAP5, TYMP, COL1A2, ATP11C, CPAP, SEMA3G, SECISBP2L, TICAM1, PRC1, LIN28A, STIM1, VANGL2, RHEX, ELOVL6, ANGPT4, TCF7L1, DPPA3, ZNF614, MMP9, OIP5, ZNF136, SLCO2A1, PARP1, UACA, MAP3K13, DMKN, CEACAM1, CHPF, DACT1, WDR90, GBP2, ITGA2B, EEF1A2, USP31, FAM171B, PPM1N, PGAP6, SGO2, CST6, KRTCAP3, ALPL, PBK, EIF4E1B, GASK1B, DBN1, NLRP7, CPA5, CREB3L2, APBB1, FBLN2, KCNG1, NME1-NME2, ATP5PO, SUN3, PDCD4, ESCO2, NFE2L1, RAB40B, COL15A1, TOB1, RHOBTB3, SYTL5, HJURP, SCTR, HSD3B7, ST6GAL1, ZYX, SLC7A7, GJC1, CHST10, VRK1, TRPV4, CAVIN1, LRRC25, CHRM5, PVR, LAT2, ITPRID2, GIMAP6, IKBIP, UBE2S, C1QTNF1, LUM, NID1, DHRS9, RHBDD1, SEMA3C, SLCO1A2, IFIT2, BLVRA, DOK2, HSPE1, CEP78, SCARB1, S1PR1, PRNP, CDC25C, PYCARD, HLA-DPA1, WDFY4, CMKLR1, MAGEA6, RFC3, UBE2L6, EPAS1, MTX3, IFI44L, LMO7, SLC30A2, EMP1, IQCN, ITGB6, ABCG1, STARD8, SLC26A2, RUNX3, RPS3, SLC44A4, LILRA3, HBA1, PLCL2, GLI3, CORO2A, NXPH3, MATK, TPX2, TET1, RGS14, CIITA, EBI3, SSX2IP, GRIN2D, ISYNA1, ZNF273, IGSF9B, SLC35D2, SLFN13, PXDN, SKIL, ZIK1, MYD88, OAF, CLIP2, SAMM50, ECT2, FOXG1, CENPF, ADAP1, THEMIS2, CLEC2B, TUSC3, AHR, LSM5, MKNK2, CST3, HIP1, VSIG4, TNFSF15, DEPDC1, CSRNP1, SEL1L3, ATP10A, NUAK2, GOLM1, HBG1, STXBP4, STXBP6, ANXA3, MEST, BEX5, SCARF1, TRIP13, CXCR2, OCIAD2, PAPPA2, COX7B, CENPA, CERS6, SDC2, HMMR, CDK1, MCM5, SYNE4, TIMP1, MCM3, EMB, FGR, CARMIL2, CD6, ALDH7A1, NIM1K, VILL, NUF2, GPR176, PSG7, TEAD4, CFLAR, ZC4H2, VGLL3, IFI6, TLR3, OR2W3, CD300C, BCL2, GIMAP1, FXYD2, MS4A1, ISG20, VWDE, HOXC13, NKX3-2, UBE2QL1, MAP1B, CLIP4, FGFR2, PITX2, RPS27A, IGFBP4, CIT, RSAD2, ADPRH, CPS1, H2BC21, STAT3, TACC3, ZNF667, MMP7, CEP55, PALM3, ZNF572, ADGRL1, CLEC12A, PHYHIPL, ZNF354C, NCAPG2, STEAP4, TFPI, TSPAN7, LPIN2, LRFN1, EMILIN1, CD37, DBNDD1, GINS1, AXIN2, IQGAP2, SNRPF, IL1R2, ZNF367, IFI27, FBXO6, SIGLEC1, IFITM10, ARHGAP4, PLEKHG4B, IRAK3, ISM2, ENOSF1, IL2RG, PAICS, EEF1B2, ZNF582, SHCBP1, EMP3, MRC2, EIF4E3, AKR1B15, PADI1, GSN, CARD10, INHBB, CDCA4, POLD1, UNG, RCSD1, TRIM60, TIE1, PARP9, PIK3CG, NECTIN1, MFAP2, PMAIP1, BATF2, ARHGAP11B, ORAI2, PLEKHO1, ZNF350, PEG10, RNF213, TFEC, SLAMF7, DPYD, COXFA4, ZNRF1, E2F7, P4HTM, MS4A6A, ELOVL4, SPATA18, IRX4, LGALS8, PCDHB14, C1QA, COL14A1, PRSS41, MPHOSPH9, ZNF66, GSAP, IL17D, ZFAT, ADAM12, LCP2, BRDT, FOXJ1, APOBEC3G, CPXM1, CCN1, RND3, MYO7A, CD38, TGFBI, STOM, LIF, KIF18A, CENPE, CD84, MAST1, ITGA4, LFNG, BPGM, TCEA3, ZNF670, SIGLEC10, FRZB, HLA-A, NUSAP1, PPFIA3, SMC4, RUVBL2, RAB32, SLC31A2, SIGLEC7, MXD3, REEP1, CENPM, FAM124B, SCCPDH, AGO2, SELPLG, CENPO, NHLRC1, SPC25, PCNA, CENPK, TPPP, GREM1, SPRR2D, STMN1, RAD51AP1, SLF1, CTSK, CD33, IGFBP2, SCNN1A, GLIS3, LPXN, FBXO32, FCMR, SERPINA1, CCDC15, B4GALNT3, ALDH1A3, ZNFX1, PTBP2, NQO1, HVCN1, XYLB, STAT4, CYP1B1, CTTNBP2, THBS3, DBF4, B4GALNT4, E2F2, DNAJA4, SLC1A1, TRPC1, OPHN1, SLC16A2, EPO, PITX1, TDRD6, RBM20, CDC14B, CEP72, RASSF2, TRPM6, KRT7, PRR11, CHST15, MLPH, RFC4, IGFBP7, ARRDC4, IKBKE, IGFBP1, COMTD1, ADGRG6, TLR8, ARHGEF39, TEAD2, IL4I1, WNT5A, ARHGAP33, MORC4, TRIM26, ZBTB38, CLNK, LDHD, HOXB2, MKI67, COL17A1, HSPB1, SMAD5, ERAP1, PRR15, ZNF554, FGFR1, ANXA1, EIF2S3B, LILRB2, KRT14, PDLIM5, GUCA2A, TRIM68, S100A6, GDPD1, AMPD3, SLC8B1, FAT2, SH3TC2, ZSCAN18, CASKIN1, IGFBP5, ANKRD1, ME3, DHTKD1, RANBP1, ANO3, HOOK1, ZEB1, B4GALNT2, CD82, MSH2, MVP, PCOLCE2, PCDH1, FAM3B, CCNDBP1, C1QB, LHFPL2, PANK1, APOL2, SLC12A3, HLA-DQA2, NMNAT2, RHO, CRH, TRABD2A, TMC8, PMEPA1, USH1C, GMFG, MYLIP, DDX11, NUCKS1, ZNF691, NKX6-1, ADAMTS9, ZNF724, SHFL, ACOT2, ITPKB, EXOSC5, ZMAT1, ITGB7, WNT7B, MAN1C1, IL15, RPS18, CXCL16, EPHB2, KLHL6, GPD2, FBP1, HORMAD1, PGBD1, MLKL, MRPL11, CDA, APOL6, TTK, PHLDA1, MMP20, DDX3Y, EPCAM, IPO5, TSPEAR, IQGAP3, ADCY1, SPEG, PRDX2, SCD5, ETV4, RIGI, AMH, BRI3BP, APOA2, NCS1, PLCG1, AEBP1, TSPO, AGER, TPCN1, EHBP1, IFIT1, GIMAP2, MYLK3, TXNIP, LDLRAD3, OSMR, SMTN, NCOR2
Column: 1501462_SupplementalDataset4.xls-Sheet1-Annotations_-_Database_symbol
Caption: http://advances.sciencemag.org/cgi/content/full/2/3/e1501462/DC1

Paper: PMC4783126 (part 2 of 3)
